Gene lists read by software from the paper's tables and supplementary files (Rummagene). Names were converted to human gene symbols, whatever the organism studied; row order is not kept.

Genes (5): ATM, CA9, PARP1, ERCC1, ERCC4
Column: 8310950.f2.docx-0-Antibody
Caption: Table A: the primary fluorescent antibodies and conditions for the heat-induced epitope retrieval (HIER) for the soft tissue sarcoma tissue microarray staining  Click here for additional data file

Paper: PMC5851029
